Gene lists read by software from the paper's tables and supplementary files (Rummagene). Names were converted to human gene symbols, whatever the organism studied; row order is not kept.

Genes (9): CCL2 CCL7 CRP CXCL1 CXCL12 CXCL5 IL11 IL17A IL6
Column: jci-134-180254-s253.xlsx-Fig3I-Unnamed_0

Genes (6): CCL2 CRP CXCL1 CXCL12 IL17A IL6
Column: jci-134-180254-s253.xlsx-Fig_6E-Unnamed_0; jci-134-180254-s253.xlsx-Fig_7H-Unnamed_0; jci-134-180254-s253.xlsx-Fig8D-Unnamed_0

Paper: PMC11213508
